Gene lists read by software from the paper's tables and supplementary files (Rummagene). Names were converted to human gene symbols, whatever the organism studied; row order is not kept.

Genes (9): CNTROB, CPAP, FLNB, GAPDH, GEM, LMNB1, MCM7, PMEPA1, POSTN
Column: 12935_2024_Article_3253.nxml--Unnamed_0

Paper: PMC10863174
